Source: Rummagene, which extracts columns of genes from supplementary tables. Genes are given as human symbols even where the study used another organism, and not in the table's order.

Genes (1001): HSPA4L UQCC2 MCRIP1 CKAP2L FZD2 BRD10 PSMB7 CACNB3 DPH2 PNKP OTUD6B ARHGAP5 MT2A WDR13 TWF2 SOCS3 C11orf68 PTPA MRPL28 OBI1 RAB3A DYNC1LI1 C6orf120 RNF138 SHMT2 SUCO LRRC20 SMARCA5 MAPK3 EEF1AKMT4 PIP5K1C UTP14C SSR2 PDIK1L HINT2 EGR1 BCAS4 DNAJB4 ATP6V1F TMCC2 SCG3 MAP9 SF3B5 TECR ZNF681 EPC1 MARCHF2 THRA ZHX1 TRAPPC1 MAD1L1 PEX16 MCAT ZNF292 CIRSR VIRMA PTP4A3 FAM89B RAB6A IKBIP RPS6KC1 POLD2 SEMA6B AKR1B1 JPT1 ARFIP1 COQ8B NAA50 VPS51 REXO1 PURA COX5B MRPS24 SC5D RBX1 WBP4 GABRB3 KIF15 DHX37 ANKRD13D EIF1AX RFC1 PPP1CA EMC8 RPUSD1 SOX8 GSTP1 NDUFV1 GOT1 UBE2V2 ELF2 ADORA1 AGPAT1 CWF19L2 TRAPPC8 SHTN1 TUBA1A NDUFS7 ABCE1 PPFIA2 DCK HYCC1 PACS2 INSYN1 IFI16 MEA1 NDUFS5 KLHL8 MATR3 DNAJC10 DIS3 GAMT EXOSC5 C1GALT1 MTDH VPS37D PIK3R2 ZNF793 NUTF2 RPL39L GMFB NKAIN1 IPO11 BLOC1S1 DCUN1D1 U2SURP JAZF1 POLR2E GNG3 HDIP1 RECQL ZNF680 POLE4 ATE1 RPSA RAD21 UTP23 CAMK2N1 CPTP PDZD4 DCTPP1 NOSIP ARHGAP33 FSCN1 GUK1 PET100 RAB40C FOXN2 RPS6KB2 TIMP1 RTL8A COX7A2 CEP170 AGAP3 PRELID1 RRP9 HACD3 MRPL55 CCDC28B TMEM160 COMMD2 COX6A1 EBP ASNSD1 SEMA7A MVD CDC5L PRKAR2B UBXN6 UBL4A ISLR2 TIMM50 PLAT MAPK6 ZMYM2 KLHDC7B PTMS BCCIP N4BP2L2 PLPPR2 ZNF181 CHLSN SNX6 DLGAP5 EHD2 CHST8 TRIQK GRM2 PHGDH DMAC2 EPN1 SREK1IP1 GADD45GIP1 PDXP ZNF593 GABPA HSPBP1 MOXD1 ZNF570 AP1M1 PPIG STK17A FRMD4B SPHK2 KLC2 SELENOM COTL1 ARHGDIA PSMD12 H2AC25 ZZZ3 PGAM5 JMJD1C ELOB SLC1A5 RPL27A MTPN GP1BB MAZ NEDD8 GRAMD1A YES1 ZNHIT1 WDR24 ZBTB33 MARCHF7 FNBP1L CFAP97 TBL1XR1 CWC22 RMND5B NDUFA7 GTF2H3 SCFD1 PRPF40A MARS1 DBF4 MLF2 HEXIM2 ZNF480 NOP10 RNASEK RAB8B CTDNEP1 IPCEF1 GPALPP1 EIF3G ZNF432 IFI6 RBM27 LRRCC1 RTL5 SNRPD2 ZNF644 EPS15 LRRC58 RECQL4 ATG4D TMCO6 DTD2 ISYNA1 PSMD8 RPL13 MSH2 FBXO5 ARF5 ATP5MF SCYL1 ADPRS CCNY ELP5 FAM171B ZNF865 HMBS USP48 UCP2 NDUFA5 RB1 WDFY1 SAMTOR GPAA1 SHISA5 ZRANB2 ZNF354C RPLP0 PRDX5 THAP5 UFL1 CLPP LMTK3 TASOR FBXL3 SNAPC2 LRP3 ROM1 DTX1 H1-2 USP16 FIBP GPR39 TRAPPC4 UXT DDN UBLCP1 BACC1 USP1 HDAC5 GUF1 ZNF37A CCND3 NOC2L TBKBP1 PODXL2 ATOH8 STX5 B4GALT3 FAM131C PRMT7 AP1S2 SRP72 FABP3 YIF1A BLOC1S6 EIF3F MTCH1 ATAD3A ATP10B DIRAS1 TTLL12 TTC33 CEBPZ NDUFA2 TMEM198 FARSA MIIP ZNF555 RPL18 SNAPC1 PHYHIP BAG5 GPATCH11 EIF3J TWF1 TBC1D23 INPP5K CAPNS1 CTU2 SAC3D1 LIMCH1 VAC14 MTMR6 LYPLA1 FHL3 CDC40 PDLIM4 TBCB RPL35 MAMDC4 UBE2S LIN9 UBQLN4 SRGAP2C LYRM7 GADD45G SLC29A2 OTOF MECR ZC3H6 WDR18 CABP7 PAFAH1B3 IL17RC MAK16 SLC8A2 MAP2K2 TRAPPC5 CDC42EP1 POU3F4 ABCD3 ZNF628 HLTF PPP1R3F HPCAL1 CRYGD THUMPD1 DOK6 TAGLN2 SLC35E3 HSP90AA1 UBE2L6 PKN1 EMC6 DCAF11 DHCR7 MAP3K10 LONP1 CUL5 GIT1 SLC39A3 IDI1 HIRIP3 F12 UBXN4 RMI1 MDM2 EEFSEC RO60 SF3A2 IAH1 POGLUT3 ROGDI TRMT5 FOXO6 PLEKHH3 MDH2 ATP6V0B TOMM22 COX6B1 ZNF184 EFEMP2 PPP1R12A PHPT1 ARL5B STMN2 PSMB3 TMEM120A MRPS12 PPP4R2 FIS1 PCYT2 CYC1 NT5DC2 MED27 KRR1 PRDX1 ZNF678 CIAO2B CKAP2 ZC3H15 BRMS1 TMEM147 CCSAP YDJC JAGN1 CAPG SLX1A STX1B KLHL7 GOLGA5 C9orf72 TSEN34 EDEM3 ST6GALNAC4 NFE2L2 TOMM5 LRFN1 ZNF654 UQCC3 PHF6 POLR2L UBL7 TAX1BP1 RPRD1A MZT2B CD99L2 STXBP6 DMXL1 TLCD3B UNC5A TLE5 KIF5B YEATS4 SPR ZNF195 TMEM123 NOP58 TMEM219 FUT9 ANKRD12 LNPK MRPS34 CPEB4 VARS1 PPIP5K2 ZNF626 TUBA1C DISP3 ALDH1L1 ADAM10 GRWD1 LRCH2 POLR2G SLC7A5 CENPX SSX2IP CHCHD2 ATP5F1D ARAF CRELD2 ZNF518B EIF5A ME2 CD151 PRMT1 STK40 VIPAS39 SKA2 FYTTD1 PTOV1 PSRC1 ELOVL2 GLCE SEC23A COPS9 CDK16 GPR85 TOMM70 GPM6A RASL10A SETD7 RPL18A DAPK3 PTPRN TRAPPC6B ZNF408 NDUFB2 LSM2 KLHDC8A SLC27A5 THAP4 INPP5J HCFC1R1 CCNC RPL29 SEPTIN5 MRPL52 EID1 GALK1 LTN1 PCBP4 RUVBL2 ERCC1 NCAPH2 SLC12A8 GPS1 CSRNP1 ATP5PO COX4I1 CARMIL2 RPLP1 POU3F2 ZNF655 RSL24D1 SMARCB1 PTPN4 NADK2 FAM3C PARP6 RABL3 PALMD SNRNP25 STX7 NDUFS3 PPP2R1A GNB1L CUL3 ABRAXAS2 HOOK3 TRIB3 JUND ACD STAU2 VBP1 RBM34 THAP12 NEK7 KPNA3 SLC30A6 KRAS SURF1 CDC34 AIMP1 NDUFS8 THUMPD3 TRAP1 SLCO1C1 MGST3 PCDHA11 TTC3 SEC62 SNX4 RPAP2 SRA1 SLITRK4 LOXL1 RAB33A MRPL38 LCMT1 OSBPL8 RTN2 MEIS3 AK2 SHOC2 SNU13 GIPC1 SENP3 QRSL1 PPP4C INIP C12orf57 MIEN1 PICALM USP12 LIG4 TMEM229B MYG1 BLTP3B ADCK2 ATG4B B4GALT2 MRPL41 SDHAF1 BRIX1 SOCS4 TMX1 NME1 C1orf122 YTHDF3 PYGO1 UQCR11 AP1AR CNTLN POLDIP2 EMID1 GFY H1-10 CFL1 RB1CC1 SESN2 GOLGA7B TOPORS ANAPC11 MPHOSPH10 RBM42 HES6 APPL1 ZNRD2 NOL6 RNF40 BRSK1 VSNL1 MZT2A CNIH2 ZNF775 ZNF354A PJA2 UQCRQ GNB2 HYI CD81 TCAP FBXW5 WNT5B PFN1 SYN1 LSM10 AIMP2 PHF20L1 ATOX1 ZSWIM7 CUL2 OAF NEUROD6 EIF4EBP1 FKBP8 DEAF1 TOPBP1 ZNF510 GDAP1L1 WDR74 GOPC NUP54 PCM1 ACTL6B DVL1 DACT2 KIAA1586 COPE ATP5MF-PTCD1 LYSMD3 ORMDL2 ACAP3 TMSB10 DTYMK FGD4 RPL28 MT3 SMC3 TANK TBL3 CARF RPS11 ZCCHC7 PYCR1 ZBTB38 BATF3 BAD PSD4 PKN2 GPX1 C1QL1 BOLA2B NDUFB10 MBIP RPL8 TTC9B METAP2 BIRC2 HSPH1 TMED5 METTL26 ZNF502 CCDC112 RRAS RPS16 IFNAR1 UTP11 TAF7 NEK1 GTPBP6 SCRT2 PGLS PRKCSH ST3GAL4 RPS5 MAD2L2 PPP1R12C ZNF770 CHMP1A CAMKV GTF2H2C GPR162 CCM2 H4C15 SLAIN2 STRA6 HPCA ZNF385C AAMP BTBD6 ASPH PIN4 B3GALT1 CALD1 EVA1C ZBTB41 USPL1 MTX1 FAU ARPC4 EIF2B2 ZFP1 PALM PPIE DCTN3 TSC2 NME2 SRM RNF26 NMNAT2 NDUFB7 ARAP3 GPX3 STRN4 CEP57 ELK1 RNH1 PPP1R14B FAM135A MAF1 SLC25A1 TIPRL AGFG2 DDX49 GPR137 BBS10 MSANTD4 CCDC85B CARHSP1 COA3 PAQR4 NENF STK26 FAM221A ASF1A RPL37A ITSN2 FKBP1B SMARCAD1 SCRG1 SSBP4 TCIM SEPTIN7 NPY SCAMP5 NDUFA13 BAZ1A YIPF3 TSPYL5 UCHL1 PRADC1 DEPP1 NUBP2 FAM171A2 CHAC1 EML3 FASTKD4 ARID5A BCKDHA SNCB SPINT2 ATP5MC1 HDGFL3 LRFN4 SLC30A9 FLAD1 PAK3 G6PD ZCCHC10 ZNF845 EFCAB7 BTBD1 ZNF580 CASP3 CRBN NRAS CSNK1G3 ZNF197 PRKACB BST2 MRPL35 ATF5 KPNA5 LIN37 SELENBP1 VPS26A KLHDC3 HMGA1 DGCR6L MBD3 WASHC4 NPM3 PSMG3 ABHD17A NUS1 FLOT2 MRPL2 AURKAIP1 CREB3 POLRMT XIAP STUB1 NUDT4 STAG2 ZNF25 HCN2 OLFM2 CEBPG ZEB1 FAAP20 PITPNM1 PIN1 PSMD13 LIN7C PIK3CA ITPK1 GSTT2B VTA1 NDUFB9 PMVK IMP4 GPR153 JOSD2 MYL6B HLA-A ZMIZ2 CITED1 U2AF1L4 UBA6 FAM76B GMPPB NSMF RNASEH2B TUSC1 DDX18 BBLN THNSL1 RPS15 ADGRB2 PMP2 EHD1 OAZ1 MAP3K6 SATB2 ATP5F1B FAM43B PAM16 DNTTIP2 CCAR1 NELFB SSR4 IGSF21 TSR3 LARP1B B3GALT6 IL20RB PIP4K2C YIF1B DLL3 HINT3 RSBN1 CDK4 SERINC2 CHRNB4 MARCKSL1 UBA52 ZNF121 ERI3 KCNJ4 RUNDC3A CSDE1 RAB7B PCDH11X PRMT5 SCP2 UQCR10 MEF2C RPL7A GAS2L1 MPV17L2 ZNF30 ARMCX1 SGTA SOCS1 LRRTM2 PPP4R3B BOP1 KIAA1143 MAP7D1 SCRN3 CTDSPL2 JMJD4 RAP2A CCDC107 MTMR2 RDX LRRC75B SCAMP1 CILK1 CUX2 PARD6A ZNF23 NAB1 LRIF1 CIC CCNG1 NOC4L PIBF1 USF1 TRAF4 CSK CEP57L1 PPP1R16A CLIC4 PSMA5 RASGRP2 RPS28 SNURF GALNT1 ANKRD26 CLTB TAF10 ANKRD13C TFAM NHP2 PRDX2 TCEA1 ZNF597 ZNF92 SLC35A4 NDUFAF3 TSPO DDX21 COG6 PACSIN1 CHID1 EPHB6 PPP1R14A GABRB2 FUNDC2 NR1D2
Column: EMMM-13-e13610-s005.xlsx-Sheet1-Table_EV2
Caption: genes were downregulated (FC < 1/1.2, P < 0.01) (Fig EV3B; Tables EV1 and **EV2**)  Table EV2  Click here for additional data file

Genes (998): ZNHIT1 HCN2 SCRT2 NOL6 NUBP2 SESN2 GPX3 NEDD8 RPL13 GIT1 SLC35A4 SLC29A2 USPL1 PSMA5 TUBA1A OSBPL8 KLHDC8A MAD2L2 ZNF510 TOMM5 FAM171A2 TMCO6 ZC3H15 SOCS1 PCDH11X NDUFS3 MPHOSPH10 BAG5 PHF6 SCG3 SLC8A2 CEBPG PPFIA2 SAMTOR VTA1 AP1AR NSMF CAMKV UQCC3 TMEM198 PIN4 POLE4 YEATS4 TSC2 ATP5MF PPP1R16A ITSN2 NUDT4 RBM42 HINT3 IFNAR1 BLOC1S6 NDUFAF3 PPP1R14B CFAP97 TMCC2 GPR39 NDUFV1 POLRMT BBS10 ELOB TAGLN2 EFEMP2 PIBF1 PHYHIP MAF1 POLR2G KPNA3 ABHD17A NRAS IFI16 VBP1 PCDHA11 NUS1 KIAA1586 PPP1R12A ANKRD13D MAMDC4 ROGDI WDFY1 NAA50 PSMB3 DCTPP1 TRAPPC8 TAX1BP1 BOP1 SMARCAD1 UBA6 RAB40C TMEM229B AK2 ATG4B TCAP CCAR1 DGCR6L METAP2 GIPC1 GRM2 DYNC1LI1 RPL18 ANKRD26 OAF KLHL7 RNF138 ABCD3 LRIF1 SNX6 USP12 PRMT5 TRAPPC6B DISP3 TFAM SNX4 MAP9 PLPPR2 YES1 POLDIP2 RECQL CTU2 ST6GALNAC4 CHRNB4 RNF40 ATP5F1B XIAP PKN2 PTOV1 ZNF570 CCND3 ZNF593 PRELID1 PTP4A3 RPL29 DPH2 VIPAS39 LMTK3 FARSA FZD2 UQCC2 FOXO6 TCIM ZNF37A CHST8 SGTA DAPK3 EIF2B2 SSBP4 IGSF21 HMBS POLR2L VAC14 MRPL55 UCHL1 CKAP2 CEP170 HSPBP1 EPN1 ZC3H6 RB1CC1 AP1M1 RPS15 UQCRQ ZMYM2 MBIP C9orf72 SLC39A3 OTUD6B LRCH2 RUVBL2 SNRPD2 RNASEH2B ABCE1 ZHX1 LRRCC1 ADORA1 CSRNP1 PRMT7 ZCCHC7 TAF7 NFE2L2 CWC22 CLPP CSNK1G3 MAP7D1 C1QL1 MEA1 KLC2 PYGO1 ASF1A MAK16 RUNDC3A EIF3G RECQL4 CUX2 ZNF681 BTBD1 UQCR10 MCRIP1 SPR SCAMP1 BCCIP NDUFS8 PCYT2 EHD1 MDM2 ZNF292 TBKBP1 NDUFS7 PNKP IL20RB DNTTIP2 STAU2 GOPC PHPT1 GNB1L ATOX1 PRKCSH H1-10 FABP3 PAM16 DDX18 U2SURP RPS28 CDC34 ZNF655 AAMP MDH2 ZNF432 PTPN4 HSPA4L PET100 CAMK2N1 DDX21 CCDC85B JUND NMNAT2 EVA1C VPS51 GOT1 LYRM7 FAM221A RPL28 UBE2S ZNF23 RAB7B SCRN3 BRIX1 MRPL35 CDC42EP1 FNBP1L LIN7C TWF1 IL17RC B3GALT1 OLFM2 COX7A2 EML3 GTPBP6 RPLP0 CEP57L1 DVL1 ZNF597 BRD10 SHOC2 STRN4 WDR13 SERINC2 SNRNP25 B4GALT3 MAD1L1 THUMPD1 AP1S2 SCFD1 CSDE1 WNT5B BLTP3B TBC1D23 LSM2 PTPA PPP1CA VIRMA TMEM147 LOXL1 ANKRD13C TBCB ZNF92 TIMP1 MEIS3 CLTB RB1 PAK3 SNAPC1 CIAO2B FIS1 PPP2R1A SLC27A5 SHMT2 PITPNM1 USP16 CSK CIC BACC1 SLAIN2 BCAS4 ZNF195 RTN2 KLHDC3 LCMT1 GADD45GIP1 USP48 B4GALT2 ROM1 NUP54 ATP6V1F UNC5A SATB2 PIK3R2 CHLSN IKBIP LARP1B SETD7 NHP2 LIMCH1 CRBN NOSIP RPSA RNH1 POLR2E CCDC112 FGD4 NDUFB9 THAP4 HPCAL1 GRWD1 H4C15 TMEM160 PRKAR2B GABRB2 NUTF2 ISYNA1 EHD2 DTYMK AIMP2 SPHK2 PPP4C RPL8 ATP5PO MCAT GOLGA5 NDUFA7 ARHGAP33 COG6 MTMR6 MSH2 LRRC75B ZSWIM7 ARHGAP5 SPINT2 BTBD6 CNTLN WASHC4 SLC1A5 SEC62 NEK1 ANAPC11 STX5 TLE5 DEPP1 CITED1 GAMT GMFB GFY NDUFA2 TRAF4 CEBPZ PIN1 DDX49 GTF2H2C FAU FKBP8 MTPN YIF1A ZNF654 RAB3A FUNDC2 PRMT1 SRGAP2C ZNF865 BCKDHA EPHB6 C12orf57 RPS6KB2 MTX1 PIK3CA THRA HDGFL3 ACD CRELD2 EIF3J DIRAS1 AURKAIP1 PGLS AGAP3 SEMA7A DTD2 EID1 ERCC1 MRPS34 HSP90AA1 COX6B1 CENPX CD99L2 FAM171B GPR85 FAAP20 CDK4 PPIG N4BP2L2 EGR1 RFC1 CALD1 SCYL1 CPTP PFN1 HCFC1R1 U2AF1L4 ADCK2 CHID1 IPO11 CAPNS1 RNF26 COA3 ATG4D TAF10 ASPH BST2 JAZF1 GMPPB EDEM3 COX4I1 FAM131C RTL8A MYL6B SRM SLC30A9 CPEB4 CCDC28B GUF1 PPIE RPS16 GP1BB SMC3 HPCA CARHSP1 UBLCP1 DBF4 OBI1 TRIQK SEMA6B KLHDC7B RO60 GALNT1 GUK1 PLEKHH3 CWF19L2 RBM27 RAB33A ELK1 IPCEF1 MECR INPP5J GPR162 COMMD2 ZBTB38 G6PD NPM3 HEXIM2 HOOK3 ZNF626 LONP1 TRAPPC4 USF1 FOXN2 IMP4 AKR1B1 GSTT2B ARAF GPR153 REXO1 ZNF354A STK40 SHTN1 MAP3K6 TTC3 PIP4K2C BRSK1 ATOH8 PSMD12 LRRTM2 LIG4 EMC8 POGLUT3 C1GALT1 FRMD4B GPATCH11 YIF1B INPP5K HACD3 ZNF408 ARL5B GPR137 JMJD1C BRMS1 NELFB PEX16 PARD6A ANKRD12 SELENOM SOX8 PDZD4 C6orf120 ZNF555 PCM1 H1-2 UBXN6 ZNF197 H2AC25 MTDH AGPAT1 STRA6 PSMD8 PTPRN SOCS3 CHCHD2 UCP2 MATR3 PRDX5 MOXD1 CNIH2 CTDNEP1 MAP2K2 LRRC20 TBL1XR1 COPE RPS5 CUL5 DCUN1D1 RAP2A COQ8B DMXL1 LRRC58 PICALM MPV17L2 BIRC2 NDUFB7 MAPK6 POU3F4 UFL1 NENF VPS37D MIEN1 CAPG APPL1 RPL37A CCNY DCK SRP72 HSPH1 KIAA1143 PPP4R2 NBL1 FLOT2 CIRSR ASNSD1 FBXL3 SNCB EPC1 SYN1 MRPL38 MGST3 RPL39L UTP23 TSEN34 STAG2 KIF5B TECR CTDSPL2 EIF4EBP1 RPS11 HDIP1 ELP5 ZFP1 RDX TMSB10 PRPF40A CREB3 HINT2 HLA-A QRSL1 SLC35E3 HDAC5 RABL3 UTP11 C1orf122 COX6A1 SLC25A1 CFL1 MRPL52 ZNF580 PACS2 INSYN1 MRPL41 PPP4R3B DEAF1 TUBA1C SNAPC2 IDI1 ISLR2 JAGN1 PLAT RASL10A PSMD13 EFCAB7 CKAP2L LYPLA1 MYG1 GALK1 RAD21 ZNF845 ATAD3A UBA52 KLHL8 TLCD3B SNU13 NT5DC2 LSM10 UBL7 PAQR4 SLITRK4 RPRD1A TWF2 SMARCA5 SEC23A MT2A PSMB7 NDUFB2 PMVK CCSAP MAPK3 ZNF184 RMND5B JPT1 MZT2B CABP7 EIF3F THAP12 UBL4A RRP9 MAP3K10 CCDC107 GAS2L1 SLC30A6 TRAP1 JMJD4 WBP4 STMN2 SCRG1 ZNF354C ATP5MF-PTCD1 THUMPD3 SCAMP5 NOC2L CDK16 PHF20L1 PHGDH UBQLN4 GADD45G CDC40 TRAPPC5 PRKACB DOK6 HYI YDJC TRIB3 MTCH1 BBLN PKN1 ACTL6B PALMD CUL3 CLIC4 TSR3 FIBP PSD4 MRPL2 DCAF11 ADPRS KIF15 GSTP1 EPS15 EEFSEC NAB1 ATP6V0B NME1 MEF2C ZNF518B TBL3 CASP3 MTMR2 SDHAF1 ARPC4 GLCE ZCCHC10 PRDX2 GDAP1L1 JOSD2 ZRANB2 EXOSC5 ABRAXAS2 FLAD1 RAB8B CYC1 PALM RFLNA SLCO1C1 STUB1 DMAC2 SSX2IP ZNF121 SLC7A5 SSR2 ZNF30 RRAS GABRB3 HMGA1 TOMM22 TTC33 SNURF PMP2 TCEA1 ZNF628 IFI6 TIMM50 GRAMD1A THAP5 PRADC1 ATP10B DLL3 YTHDF3 SKA2 CD81 ALDH1L1 MVD TTC9B DNAJB4 CHAC1 HYCC1 ZNF502 FAM43B CEP57 DIS3 GPS1 ERI3 RAB6A MRPL28 TOPORS GABPA DDN ST3GAL4 GTF2H3 MZT2A FAM76B NCAPH2 C11orf68 ARHGDIA AGFG2 NR1D2 TRAPPC1 DHX37 ARFIP1 ME2 YIPF3 DTX1 ZNF793 DCTN3 NOC4L OAZ1 METTL26 SSR4 RBM34 FBXW5 FHL3 WDR24 SMARCB1 MBD3 DNAJC10 FAM135A VSNL1 ATF5 UTP14C ZNF25 COTL1 MARCKSL1 LRP3 PSMG3 BATF3 BOLA2B BAZ1A SLX1A ADAM10 GNG3 SURF1 PODXL2 MRPS24 EIF5A TMEM120A TRMT5 UBXN4 VPS26A CHMP1A FYTTD1 OTOF RPAP2 RPLP1 PDXP RPUSD1 ZNRD2 GOLGA7B PURA STXBP6 PSRC1 VARS1 SELENBP1 MIIP TIPRL ARF5 PDLIM4 LYSMD3 UBE2V2 LTN1 ZNF770 PARP6 ITPK1 PAFAH1B3 NOP10 TSPYL5 F12 MSANTD3-TMEFF1 ZEB1 PPP1R12C GPX1 STX1B NPY THNSL1 TTLL12 ZNF775 CDC5L NOP58 PPIP5K2 LNPK CCNC SHISA5 TANK MAZ PPP1R3F ZNF680 ZNF181 NDUFA13 DACT2 GPALPP1 SF3B5 LRFN1 WDR74 POLD2 ZMIZ2 ZBTB33 FASTKD4 INIP SREK1IP1 PIP5K1C TMX1 SENP3 B3GALT6 POU3F2 RPL27A FUT9 HES6 EIF1AX ZBTB41 ZNF644 PYCR1 RNASEK EMID1 STK26 USP1 RTL5 WDR18 RPL35 PACSIN1 CCNG1 SF3A2 UXT NME2 ELOVL2 COPS9 GPAA1 STK17A SAC3D1 TOMM70 GPM6A LIN9 IAH1 FAM89B NDUFS5 ZNF678 ZNF480 EEF1AKMT4 SCP2 ATP5MC1 RPL18A FSCN1 CILK1 PJA2 TSPO GNB2 RSL24D1 ZNF385C NEUROD6 RBX1 FAM3C ATP5F1D SUCO CARF DHCR7 BLOC1S1 NDUFA5 KCNJ4 MRPS12 CCM2 RPS6KC1 ORMDL2 NDUFB10 NEK7 CARMIL2 TUSC1 UBE2L6 SC5D TMED5 ARAP3 MSANTD4 NADK2 COX5B SRA1 LIN37 ATE1 NKAIN1 PTMS STX7 RASGRP2 FBXO5 TMEM219 DLGAP5 PDIK1L PRDX1 RMI1 AIMP1 ARMCX1 ACAP3 ADGRB2 TASOR MLF2 KRAS ARID5A HLTF FKBP1B KPNA5 UQCR11 PCBP4 HIRIP3 PPP1R14A TMEM123 LRFN4 RSBN1 CD151 CUL2 MT3 EBP CACNB3 SLC12A8 SOCS4 MED27 RPL7A KRR1 BAD ELF2 TOPBP1 PGAM5 CRYGD EMC6
Column: EMMM-13-e13610-s005.xlsx-Sheet1-Unnamed_1
Caption: genes were downregulated (FC < 1/1.2, P < 0.01) (Fig EV3B; Tables EV1 and **EV2**)  Table EV2  Click here for additional data file

Paper: PMC8350905 (part 2 of 2)
